Gene lists read by software from the paper's tables and supplementary files (Rummagene). Names were converted to human gene symbols, whatever the organism studied; row order is not kept.

Genes (9): DSG1, PTEN, LRRC52, CRLF2, CAPN14, TGFB1, FLG, CCL26, TSLP
Column: v1.xml-Table_2-Gene

Paper: PMC4918086
